Paper: PMC7587358
Gene lists read by software from the paper's tables and supplementary files (Rummagene). Names were converted to human gene symbols, whatever the organism studied; row order is not kept.

Column: molecules-25-04684.nxml--Th2_Pathway
Caption: S1pr1, Tgfbr1, Tgfbr3, and Akt3 were involved in the Th2 and IL-4 signaling pathways (**Table 3**)  Genes altered in the Th2-related signaling pathwaysSymbolBMPR2H2-Eb2H2-Q7H2-AaH2-Eb1IcoslIL12BIL1RL1MAFNOTCH4RUNX3S1PR1TGFBR1TGFBR3IL-4 SignalingAKT3
Genes (10): AKT3, BMPR2, IL12B, IL33R, MAF, NOTCH4, RUNX3, S1PR1, TGFBR1, TGFBR3
